Source: Rummagene, which extracts columns of genes from supplementary tables. Genes are given as human symbols even where the study used another organism, and not in the table's order.

Genes (5): FOXO1, IL10, IL17A, IL17RA, IL6
Column: 41419_2023_5879_MOESM2_ESM.docx-1-Primer
Caption: The list of primers required for the entire process is presented in Supplementary Table **S2**  supplemental material

Paper: PMC10276824
